Paper: PMC6252023
Gene lists read by software from the paper's tables and supplementary files (Rummagene). Names were converted to human gene symbols, whatever the organism studied; row order is not kept.

Column: AJMB-10-233.nxml--Unnamed_0
Caption: 19 and 13 genes were identified in temporal cortex, frontal cortex and hippocampus, respectively (**Table 2**)  List of differential regulated genes (DRGs) and corresponding p-value<0.05 of differential co-expression enrichment (DCe) in temporal cortex, frontal cortex and hippocampus datasetsTemporal cortexCdc42LPPR4PITHD1SGIP1SZT2ZMPSTE24Frontal cortexEFHD2PrxsMAGIE3EXTL1HPCAL4LPHN2NIPAL3CACNA1EIFI16HHLA3KCNK1rnpc3DCAF6IPO13RPL11S100A1CNTN2GRIK3HippocampusCHRNB2HAPLN2Slc2a1FABP3DEGS1NKAIN1SFPQGPSM2GSTM1CACHD1
Genes (28): SZT2, EFHD2, DEGS1, S100A1, FABP3, PLPPR4, IPO13, SGIP1, CACHD1, GRIK3, ADGRL2, HPCAL4, PITHD1, RPL11, KCNK1, CACNA1E, ZMPSTE24, EXTL1, HAPLN2, NIPAL3, SFPQ, GPSM2, CNTN2, NKAIN1, CHRNB2, GSTM1, DCAF6, IFI16
